Gene lists read by software from the paper's tables and supplementary files (Rummagene). Names were converted to human gene symbols, whatever the organism studied; row order is not kept.

Genes (11): B2M, CALM3, CNST, FERMT3, HLA-A, HLA-B, HLA-DRB1, MTFR1L, PIP4K2A, PLEK, RTN4
Column: main.nxml-Table_2-Gene_Name

Genes (80): ABI1, ACTG1, ACTR3B, ADI1, AKAP19, B2M, BARD1, BTG1, CALD1, CALM3, CNN2, CNST, COPS3, CPNE5, DDX6, EIF1, EIF2AK1, EIF4B, EMC3, F11R, FBXO7, FERMT3, GCA, GP1BA, GRB2, HCLS1, HEMGN, HLA-A, HLA-B, HLA-DRB1, HSP90AA1, IFITM3, ISCU, IST1, KCNA3, MAF1, MARCHF6, MINDY1, MMD, MOB1A, MT-ND4, MTFR1L, MYH9, NCK2, NFATC2, NOMO1, PCMTD1, PIP4K2A, PKHD1L1, PLEK, PRRC2C, PRUNE2, RAB29, RNF115, RNF216, RPS19, RSF1, RTN4, SEC14L1, SEC23A, SEPTIN6, SERTAD2, SHOC2, SMIM5, SNN, SPX, SRSF8, STRAP, SYTL4, TAF10, TBC1D10B, TMEM123, TMEM140, TMIGD2, TP53BP2, TWSG1, WDR82, ZBTB14, ZDHHC12, ZNF185
Column: mmc1.docx-5-Gene_Name

Paper: PMC10955244
